Source: Rummagene, which extracts columns of genes from supplementary tables. Genes are given as human symbols even where the study used another organism, and not in the table's order.

Genes (161): GFI1, PPARA, FOXD3, AR, SRY, TRIM63, E2F1, SMAD4, ZBTB6, EGR1, PAX8, ZEB1, XBP1, FOXA2, NANOG, HMGA1, MYB, DEAF1, ZNF143, PTEN, ZIC3, WT1, POU6F1, TBP, GZF1, VSX2, ZIC2, CEBPB, TCF4, ZNF219, HOXA7, ZBTB16, TCF3, MEF2A, STAT5B, STAT6, ETS2, ONECUT1, IL6, RBPJ, GC, HSF1, HIF1A, FOXO4, PPARG, POU1F1, ZNF384, POU3F2, GATA6, FOXJ2, MAZ, MYC, CREB1, PAX1, IRF8, ETS1, ELF2, GUCY2D, CEBPZ, PEBP1, ZNF350, EBF1, BPTF, MAF, FOXN1, GATA1, FOXJ1, REST, NRF1, ESRRA, NR6A1, RFX1, USF2, PAX4, SPZ1, ZBTB14, STAT3, NFE2L1, CEBPA, GATA3, HOXA3, FOXO1, MYCN, LHX3, FOXL1, PRDM1, KLF12, POU5F1, FOXC1, SOAT1, LEF1, TEF, EGR4, ELSPBP1, VDR, AIRE, PAX3, TAL1, FOXF2, TP53, PAX9, NKX3-1, ARNT, MSX1, ATF3, MAX, HOXA4, PAX5, ATF4, PAX2, CRX, IRF2, EGR3, TBX5, ARID5B, GATA4, HES1, E4F1, NR1I2, YY1, FOXO3, GFI1B, BACH2, SREBF1, ELK1, NF1, PITX2, HNF1A, ZIC1, SOX5, HLF, FOXP3, CDX2, MYOD1, FOXD1, USP7, PATZ1, IRF7, PLXNA2, SMAD3, PBX1, TCF12, GLI1, HSF2, GATA2, REPIN1, TTF1, MTF1, FOXI1, FOXM1, HMX1, MZF1, TLX2, NFIL3, IRF1, ELF1, RUNX1, ETV4, FOXQ1, SRF, DBP
Column: srep43765-s2.xls-TF_Abundance-TF; srep43765-s2.xls-TF_Importance-TF
Caption: Supplementary Dataset 1

Paper: PMC5335607
